Paper: PMC3080099
Gene lists read by software from the paper's tables and supplementary files (Rummagene). Names were converted to human gene symbols, whatever the organism studied; row order is not kept.

Column: v1.xml-Table_I-Unnamed_6
Genes (31): ATP5PF, NDUFA2, F9, CLIC1, UBA7, F2, GPANK1, MSH5, C9, F7, RLN2, NDUFA5, HMX1, F10, CENPX, F11, USE1, C5, F8, F12, PRB3, ENPP3, C6, ELSPBP1, SEMA4D, ACKR2, F5, C7, CD80, C12orf57, SUPT20H
